Paper: PMC11218754
Source: Rummagene, which extracts columns of genes from supplementary tables. Genes are given as human symbols even where the study used another organism, and not in the table's order.

Column: nihms-2001766.nxml-Table_3-Marker
Genes (14): MCAM PTPRC THY1 NOTCH3 ITGA11 SUSD2 CD200 NGFR CD9 CD44 NT5E ITGB1 CD14 CD19
